Paper: PMC10363146 (part 25 of 27)
Source: Rummagene, which extracts columns of genes from supplementary tables. Genes are given as human symbols even where the study used another organism, and not in the table's order.

Column: 41598_2023_38681_MOESM1_ESM.pdf-494-ECE2
Caption: statistically significant increase of Myc in normal compared to tumour tissue (Supplementary file, Fig. **S1**)  Supplementary Information
Genes (23): ABCC2 ABCF1 ALDH1L1 AWAT1 EIF4A3 FOSL2 FTL GATM GXYLT2 HKDC1 MRPL37 NFIL3 PATL1 PCCA PDZK1 PPP1R3B PSMD7 RBM7 RNF112 SNAPC1 TACR3 TKFC TUBB2B

Column: 41598_2023_38681_MOESM1_ESM.pdf-494-FXN
Caption: statistically significant increase of Myc in normal compared to tumour tissue (Supplementary file, Fig. **S1**)  Supplementary Information
Genes (23): ADSL ALDH9A1 C4orf17 CEP78 CHMP1B CIAO2A CYFIP2 DCTPP1 EPDR1 ERICH1 FILIP1 FLG2 LARS1 MMS19 NAT16 NEFL NLN NR4A3 NTPCR OSGIN2 RND3 SSR3 TAS2R13

Column: 41598_2023_38681_MOESM1_ESM.pdf-494-TM2D2
Caption: statistically significant increase of Myc in normal compared to tumour tissue (Supplementary file, Fig. **S1**)  Supplementary Information
Genes (22): ACADM ATP5PB CLTC CORO1C CPPED1 DAP3 EIF1B FAM153A GINM1 HTR3C KCNJ12 MRPS22 NGLY1 PLK2 POU4F2 ROBO2 SFXN1 SLC25A25 TRIM16 TSBP1 VTI1A ZNF367

Column: 41598_2023_38681_MOESM1_ESM.pdf-495-LOC100130148
Caption: statistically significant increase of Myc in normal compared to tumour tissue (Supplementary file, Fig. **S1**)  Supplementary Information
Genes (23): B3GNT5 BECN1 CNN3 COL25A1 DNM3 EPG5 FGF3 GNA13 GYS2 HBG1 IMPDH2 LHFPL4 LMOD2 MGST1 NR6A1 OPN3 PDZD8 POLR3G RNF122 SLC39A2 TAS2R43 TTLL7 ZBTB38

Column: 41598_2023_38681_MOESM1_ESM.pdf-495-SOCS3
Caption: statistically significant increase of Myc in normal compared to tumour tissue (Supplementary file, Fig. **S1**)  Supplementary Information
Genes (22): ANKRD36 DHDDS DOCK3 EXOSC10 GABPB2 JUN KRTAP5-1 LONP1 METTL6 MTCL3 NBPF9 NGDN OLIG3 PELO PFKFB3 PROS1 RARB SEC23A SPATA1 TAS2R30 UTP25 XPR1

Column: 41598_2023_38681_MOESM1_ESM.pdf-495-DCDC1
Caption: statistically significant increase of Myc in normal compared to tumour tissue (Supplementary file, Fig. **S1**)  Supplementary Information
Genes (20): ADORA1 AP4S1 CLSTN2 CMSS1 CXCL2 EEF1AKMT3 GCNT2 HMBOX1 MAP1B MAPK8 MYO1B NEU3 NRDC PGD PHF21B RNF180 RNF214 STX17 THOC5 ZNF57

Column: 41598_2023_38681_MOESM1_ESM.pdf-495-PCDHGA9
Caption: statistically significant increase of Myc in normal compared to tumour tissue (Supplementary file, Fig. **S1**)  Supplementary Information
Genes (24): ART5 BMP2K C10orf62 CCDC83 DHX32 FHOD1 H2AC15 H6PD HTR1F IFFO2 IFTAP INHBE IPO4 LIPI MID1 NAV3 NMT2 OR2AE1 PIR PRICKLE2 SLC60A2 SPATS1 UBC WDR88

Column: 41598_2023_38681_MOESM1_ESM.pdf-495-P4HA3
Caption: statistically significant increase of Myc in normal compared to tumour tissue (Supplementary file, Fig. **S1**)  Supplementary Information
Genes (23): ADK ANKRD26 ANKRD36B ANKUB1 CCDC169 CSRNP1 DCUN1D3 DMRTC1 DNMT3B GAL H2AC16 KIAA1328 LIF NDUFS2 OR51B6 PDHX PIP4K2A POU2F3 RBM17 RFX6 SPSB1 TAS2R31 ZNF611

Column: 41598_2023_38681_MOESM1_ESM.pdf-495-BDNF
Caption: statistically significant increase of Myc in normal compared to tumour tissue (Supplementary file, Fig. **S1**)  Supplementary Information
Genes (24): C3 CD274 CSH2 HTR1B IARS2 LDHAL6B NKX2-4 NME6 P3H1 PSG2 PUM3 RAB31 RPL26 SEC14L4 SLC26A5 STAM STK17A TCP11L1 TTPA UTP6 ZBTB37 ZC3H12A ZNF208 ZNF418

Column: 41598_2023_38681_MOESM1_ESM.pdf-495-CCRN4L
Caption: statistically significant increase of Myc in normal compared to tumour tissue (Supplementary file, Fig. **S1**)  Supplementary Information
Genes (21): ACTR10 CCDC7 DRICH1 GPR179 GRIN2B HNRNPC KRT33B KRTAP5-11 MAP7D3 MMP14 MPHOSPH9 NPC1 RAN RNF10 SMARCD3 TMEM260 TUBB2A VLDLR VWA2 ZNF460 ZNF70

Column: 41598_2023_38681_MOESM1_ESM.pdf-495-KIAA0391
Caption: statistically significant increase of Myc in normal compared to tumour tissue (Supplementary file, Fig. **S1**)  Supplementary Information
Genes (26): ABL2 AGO3 DFFA DTD2 EHBP1 EXD1 IQCB1 KRABD2 KRT76 MDGA2 NEUROD1 NRP1 OR52H1 PALMD PPP1R15B PSG8 PSMD11 RNF217 SHTN1 STRBP TIMM8A TTC39B ZCWPW2 ZNF449 ZNF584 ZSCAN20

Column: 41598_2023_38681_MOESM1_ESM.pdf-495-NEAT1
Caption: statistically significant increase of Myc in normal compared to tumour tissue (Supplementary file, Fig. **S1**)  Supplementary Information
Genes (23): AXIN2 CCDC54 CHD1L DNAJC25 GPR12 GPRIN3 HMOX1 KCTD4 KIF2A KLHL12 MAP1LC3C MLLT11 NUBPL OR9Q1 PPP1R15A PSMB5 RASEF SET SLC4A1 SMS STT3A TRMT10C WARS2

Column: 41598_2023_38681_MOESM1_ESM.pdf-495-LCORL
Caption: statistically significant increase of Myc in normal compared to tumour tissue (Supplementary file, Fig. **S1**)  Supplementary Information
Genes (23): AMER2 BPNT1 COQ2 EXD2 FBXL20 GADL1 GATA6 KALRN MAP4K4 MSH4 NAV1 OXSM SLC2A12 SRP54 SSR3 SYT16 TEX2 TEX44 TLCD5 TUBA1A WDR11 XPNPEP1 ZNF669

Column: 41598_2023_38681_MOESM1_ESM.pdf-495-DEFB103B
Caption: statistically significant increase of Myc in normal compared to tumour tissue (Supplementary file, Fig. **S1**)  Supplementary Information
Genes (26): AKAP6 ARL4D ATF3 ATP12A CFH CXCL8 EPB42 GCLM ISLR2 LOX LYSET MAP3K9 MMP17 MNAT1 MSANTD3 PAPPA PGBD5 PGM2L1 PHF7 PLA1A PTPDC1 RTRAF SAV1 TAF13 ZFP36 ZNF326

Column: 41598_2023_38681_MOESM1_ESM.pdf-496-PNRC1
Caption: statistically significant increase of Myc in normal compared to tumour tissue (Supplementary file, Fig. **S1**)  Supplementary Information
Genes (22): AMTN ARID3C BTBD8 CACNG2 CALR3 CCNL1 COL27A1 CTH DPP3 EIF3L GAA GBA1 GPATCH2L LAMA4 MED20 PVR RNF19B TAF12 TIMM17A TSPYL6 YME1L1 ZNF667

Column: 41598_2023_38681_MOESM1_ESM.pdf-496-LOC650623
Caption: statistically significant increase of Myc in normal compared to tumour tissue (Supplementary file, Fig. **S1**)  Supplementary Information
Genes (24): ABHD4 APPBP2 BHLHE40 CACUL1 ERC2 FGFR2 FSTL1 H4C13 HACD1 HDIP1 JPH1 LCOR LDLRAD3 LGALS8 LRIT1 LRRIQ3 OBP2A PCDHA3 PCNX4 SPAG9 STPG4 SULT4A1 TBC1D10A ZSWIM6

Column: 41598_2023_38681_MOESM1_ESM.pdf-496-DBI
Caption: statistically significant increase of Myc in normal compared to tumour tissue (Supplementary file, Fig. **S1**)  Supplementary Information
Genes (25): ABHD18 ATP13A3 CCDC149 CCSER2 EIF2S2 FER1L5 GON4L GPHN ISX LRRC36 MRPL45 NEIL3 NXNL1 OXNAD1 PIP5K1A PNPLA5 PPA2 PTEN RBBP8 RNPEP RSRC2 SDCCAG8 SEC11A TOX4 ZNF382

Column: 41598_2023_38681_MOESM1_ESM.pdf-496-YOD1
Caption: statistically significant increase of Myc in normal compared to tumour tissue (Supplementary file, Fig. **S1**)  Supplementary Information
Genes (27): AVEN C14orf119 DENND5A ETFDH FBXO48 FOXG1 GLB1L3 HAVCR2 HBB HDX KRTAP1-3 MCL1 MRGPRE MRPS16 MYOF NIN NMNAT3 NTAN1 PLCD4 PSEN1 PTPN20 SLC38A8 SNW1 TNFSF18 UBXN8 UTP3 WFDC6

Column: 41598_2023_38681_MOESM1_ESM.pdf-496-MGC12916
Caption: statistically significant increase of Myc in normal compared to tumour tissue (Supplementary file, Fig. **S1**)  Supplementary Information
Genes (21): CFL2 CPS1 FBH1 FGF23 FOXI1 FTH1 GAB2 GALNT16 GDAP2 IL13RA2 MRPS25 OR13F1 PCBD1 PDCD11 PLEKHG3 PRDX1 SERTM1 TSGA13 TTL UBE4B VWA5A

Column: 41598_2023_38681_MOESM1_ESM.pdf-496-LOC595101
Caption: statistically significant increase of Myc in normal compared to tumour tissue (Supplementary file, Fig. **S1**)  Supplementary Information
Genes (27): ADAM21 AGBL1 BET1 CPD CXCL1 DCP1A DEPDC5 EIF2AK3 EXOG FAM20A FHIP1B HBA2 MALT1 MANBA MAP3K13 METTL13 OR5B21 OSMR SMNDC1 SPATS1 TEX10 TRDMT1 TXNRD3 WDR19 ZNF563 ZNF704 ZNF808

Column: 41598_2023_38681_MOESM1_ESM.pdf-496-C5orf47
Caption: statistically significant increase of Myc in normal compared to tumour tissue (Supplementary file, Fig. **S1**)  Supplementary Information
Genes (24): ADAM22 AIFM3 ATP6V1G3 ATRNL1 C17orf58 C22orf15 CSNK2A1 EID2B FEM1C HBG2 HTR1A KLHL10 MIDEAS NUDT5 OSBPL11 SLC2A3 SLC39A7 STBD1 TAAR5 TRIM38 UBA3 WDR41 WLS ZFAND5

Column: 41598_2023_38681_MOESM1_ESM.pdf-496-PPP4R1L
Caption: statistically significant increase of Myc in normal compared to tumour tissue (Supplementary file, Fig. **S1**)  Supplementary Information
Genes (23): BLTP2 CARF CDH19 CEP152 COX15 CREG2 CTTNBP2NL DDIT4 DYNC1LI1 EAF1 FBXO25 FBXW7 FCHSD2 FHOD3 LONRF1 NEXN OTUD6A PP2D1 RDH8 RPL36A SPMIP9 TBC1D1 WFDC8

Column: 41598_2023_38681_MOESM1_ESM.pdf-496-C10orf90
Caption: statistically significant increase of Myc in normal compared to tumour tissue (Supplementary file, Fig. **S1**)  Supplementary Information
Genes (23): CCL2 CDO1 CGB8 CKAP5 EPRS1 EVX2 FAM219A GDAP1 HACL1 HEXB IARS1 KIF4B LMAN1L NDUFAF4 NRBF2 RAD23B RASAL2 SEC23B SIAH1 SLC25A52 TRAF6 TRIB1 ZNF717

Column: 41598_2023_38681_MOESM1_ESM.pdf-496-PCA3
Caption: statistically significant increase of Myc in normal compared to tumour tissue (Supplementary file, Fig. **S1**)  Supplementary Information
Genes (26): AHCYL1 AKIRIN2 ALDH18A1 BACE2 CWC27 DNAH14 DNASE1 EIF4E EXTL1 GNG5 INHBC NKX2-2 OR1K1 PGCKA1 PNRC2 RAD18 RNF212 RPP14 SLC38A7 SMAD2 SPTLC3 TBC1D23 TIPARP TSC1 TUBB VAMP3

Column: 41598_2023_38681_MOESM1_ESM.pdf-496-EEF1G
Caption: statistically significant increase of Myc in normal compared to tumour tissue (Supplementary file, Fig. **S1**)  Supplementary Information
Genes (24): DESI1 DUSP14 EIF2B3 EPPIN GABRB2 GDPD1 GPR101 IER3 LGALS12 MAPT ME1 OCSTAMP PRDM7 RAB9B RNPC3 RSPO4 RTN3 RUFY3 SEC22B SLC22A15 SLC25A20 ST6GALNAC3 STAC ZNF248

Column: 41598_2023_38681_MOESM1_ESM.pdf-497-LOC284100
Caption: statistically significant increase of Myc in normal compared to tumour tissue (Supplementary file, Fig. **S1**)  Supplementary Information
Genes (24): ATG14 CDC26 CHCHD4 CYP1A2 EXT1 F2RL2 FAM221A HOXA9 JPT1 LAMA1 LITAF LRP8 LRRC59 MLH1 MYSM1 NHLRC2 RASA1 SLC25A40 SLC2A1 SLC2A14 SLC49A4 TEFM TRIM44 ZNF577

Column: 41598_2023_38681_MOESM1_ESM.pdf-497-ABCC5
Caption: statistically significant increase of Myc in normal compared to tumour tissue (Supplementary file, Fig. **S1**)  Supplementary Information
Genes (25): ADSL ALKBH1 ANP32B ATXN10 BCL10 BRD7 DPH5 DUSP18 DYM GRPEL1 HIF1AN HINT3 IL4 INVS KCNIP1 KCTD6 KIR3DL3 MANF MYLK MYRF OR13C2 PI4K2B RALYL TAS2R5 ZNF555

Column: 41598_2023_38681_MOESM1_ESM.pdf-497-DNAH1
Caption: statistically significant increase of Myc in normal compared to tumour tissue (Supplementary file, Fig. **S1**)  Supplementary Information
Genes (26): ABCF1 ASXL3 COPB1 CPNE2 CSMD2 DUS2 FEV FKBP7 HSF2 IMPG2 JAKMIP3 KLHL24 LETM2 LTA4H MRRF MTR NARS1 PCDHA10 PDE4DIP PLAAT1 PYGL RNF128 RRAGD SPCS1 TRMT5 VDAC2

Column: 41598_2023_38681_MOESM1_ESM.pdf-497-AAK1
Caption: statistically significant increase of Myc in normal compared to tumour tissue (Supplementary file, Fig. **S1**)  Supplementary Information
Genes (25): ARHGAP29 CLIP1 COLGALT1 CPOX CYP51A1 DEFB1 DNAH12 EIF4A2 GBE1 HEATR5A KCNJ8 LIX1L LRIG2 MAFG MTERF4 NPAS1 OSGIN2 PLAGL1 PSMA1 RHOB RWDD3 SERPINE1 SLC25A37 TANGO6 UTP4

Column: 41598_2023_38681_MOESM1_ESM.pdf-497-AHSP
Caption: statistically significant increase of Myc in normal compared to tumour tissue (Supplementary file, Fig. **S1**)  Supplementary Information
Genes (26): ARHGEF38 CDC123 CLIC6 CXCL3 DEPP1 EIF4A1 FABP3 FAM151B FLG HEXA HNRNPH3 KLF7 KLHL5 LEPROT MCHR1 MINDY3 PRDM13 PUDP RASSF6 SAMD8 SEC13 SLC9B1 SOAT1 TBC1D7 WBP2NL ZNF25

Column: 41598_2023_38681_MOESM1_ESM.pdf-497-HNRNPA2B1
Caption: statistically significant increase of Myc in normal compared to tumour tissue (Supplementary file, Fig. **S1**)  Supplementary Information
Genes (22): ATG2B ATXN7 CCN1 CLK3 CTSA DDIT3 DGKH ENPP1 FERMT2 FOCAD GASK1A GCNT3 GK5 IPO7 ISCA2 METTL22 MRPL47 MYO19 NDUFB5 PPP2R5E STXBP4 UQCRH

Column: 41598_2023_38681_MOESM1_ESM.pdf-497-UCK2
Caption: statistically significant increase of Myc in normal compared to tumour tissue (Supplementary file, Fig. **S1**)  Supplementary Information
Genes (27): ABCB7 BRAF CHEK2 COPB2 CRX DGKI EBNA1BP2 GCLC NR4A3 PABPC4 PCDHA1 PCDHGA3 PHF21A PTCD2 RNF141 RPL7L1 RRP8 SEC22C SLC25A24 SYT14 TMX1 TRMT11 TSC22D2 UCHL1 YEATS2 ZFYVE26 ZNF625

Column: 41598_2023_38681_MOESM1_ESM.pdf-497-AMAC1
Caption: statistically significant increase of Myc in normal compared to tumour tissue (Supplementary file, Fig. **S1**)  Supplementary Information
Genes (25): ABCG4 BLTP3A BORCS5 CATSPER4 CIAO2A CYP26B1 DUSP8 FCF1 GPN1 KIFBP MUC13 NEUROG3 NME1 NPEPPS NPM3 PLIN5 PRMT5 PTGR2 RNF151 RRN3 SERPINF1 STRN3 TMX4 UQCRHL WDR6

Column: 41598_2023_38681_MOESM1_ESM.pdf-497-PSG6
Caption: statistically significant increase of Myc in normal compared to tumour tissue (Supplementary file, Fig. **S1**)  Supplementary Information
Genes (26): AATF ADH4 ASB18 C6orf120 CASP6 CCT3 CHRFAM7A CLASP2 GTF2H3 HABP2 HELB KPNB1 KRT222 KRTAP10-1 MLLT10 MRAS NAA35 PATJ PGGT1B SATB1 SPECC1 SV2B TAS2R19 TMC5 TRIM45 ZIC3

Column: 41598_2023_38681_MOESM1_ESM.pdf-497-ZNF295
Caption: statistically significant increase of Myc in normal compared to tumour tissue (Supplementary file, Fig. **S1**)  Supplementary Information
Genes (25): CLCC1 COL22A1 DNAJB4 ENO1 GHITM GPR137B HOXB9 IFNB1 ITSN1 MAN2B2 MDH1B MMP7 NCOA7 NDUFAF7 NPFFR2 OR13C4 PFN2 S100B SEC31B SNX32 TAB2 TMEM100 WNK1 ZMYM4 ZNF713

Column: 41598_2023_38681_MOESM1_ESM.pdf-497-ULK4
Caption: statistically significant increase of Myc in normal compared to tumour tissue (Supplementary file, Fig. **S1**)  Supplementary Information
Genes (26): APEX1 C20orf141 C9orf72 DEFB109B DLX6 DNAJB5 DORIP1 DRC5 EIF4B ENAH FMNL2 GPI GTPBP2 IFIT1B NDUFV1 NKIRAS1 NR2C2 OR5AU1 PHTF1 PIK3C3 RAB9A RBSN RTN4IP1 STAC2 TEC YBX3

Column: 41598_2023_38681_MOESM1_ESM.pdf-498-PCCB
Caption: statistically significant increase of Myc in normal compared to tumour tissue (Supplementary file, Fig. **S1**)  Supplementary Information
Genes (22): ANKRD34B BBS7 CDX2 DENND10 FASTKD2 FIG4 GBF1 GNMT MB21D2 ME2 MTPAP NHLH2 NTNG2 OR13D1 RGS2 SLC35G1 TLR5 TMEM185B UNC50 XPO5 YARS1 ZEB1

Column: 41598_2023_38681_MOESM1_ESM.pdf-498-KLKP1
Caption: statistically significant increase of Myc in normal compared to tumour tissue (Supplementary file, Fig. **S1**)  Supplementary Information
Genes (22): ADGRL2 CACNB4 CDC5L FUBP1 GMPS GZF1 IFITM2 INSM1 MAP3K7 MMS19 MUC21 NBPF10 NFYA NIF3L1 NPPB PHOSPHO2 PNMA3 RET RPL7 SLC29A1 SNX10 XIRP1

Column: 41598_2023_38681_MOESM1_ESM.pdf-498-IGLON5
Caption: statistically significant increase of Myc in normal compared to tumour tissue (Supplementary file, Fig. **S1**)  Supplementary Information
Genes (23): AFF3 CD2AP CEP85 CPLANE1 CRYBG3 DNAJC10 DOCK7 DPAGT1 EEF1B2 GTPBP2 KIAA1958 MTOR PTGR3 RBM6 REN RNF150 RPS4X SLF2 SUPV3L1 TERB1 TTL TUT4 VSTM1

Column: 41598_2023_38681_MOESM1_ESM.pdf-498-EIF1
Caption: statistically significant increase of Myc in normal compared to tumour tissue (Supplementary file, Fig. **S1**)  Supplementary Information
Genes (23): AARS2 ALG10 ANO4 DHRS9 EDEM1 GLB1 HESX1 HYAL4 IDO2 LRG1 LRPPRC MRPL3 MSL1 MTX2 POLR1B PPIAL4G RNF2 SDHB SLC19A2 SLCO5A1 SNX6 SUV39H2 TTC14

Column: 41598_2023_38681_MOESM1_ESM.pdf-498-PTGFRN
Caption: statistically significant increase of Myc in normal compared to tumour tissue (Supplementary file, Fig. **S1**)  Supplementary Information
Genes (22): ACBD3 ATAD1 BCLAF3 CACNG1 CCDC102B CDK5R2 CHMP2B EIF4A3 GMFB HDHD5 NCBP1 NCKAP1 NHLRC3 SEMA3B SLC35B2 TFAM TRIP13 TRNT1 VAPA VIPAS39 ZC3H8 ZNF433

Column: 41598_2023_38681_MOESM1_ESM.pdf-498-MFN1
Caption: statistically significant increase of Myc in normal compared to tumour tissue (Supplementary file, Fig. **S1**)  Supplementary Information
Genes (23): ALG6 CSNK2A3 DCTPP1 DRAXIN FAM163B GADD45B JMY KIAA0319L KIN LRRC40 MRPS22 PCDH11Y POLH RCN1 SERHL2 SH3RF1 SULT1E1 TOMM20 TPM3 UGCG USP49 UTS2 WSB1

Column: 41598_2023_38681_MOESM1_ESM.pdf-498-ARRDC3
Caption: statistically significant increase of Myc in normal compared to tumour tissue (Supplementary file, Fig. **S1**)  Supplementary Information
Genes (22): ACAP2 C1QBP C2CD4A CASTOR2 CLIP4 CLTC CSGALNACT2 DSE ELOVL5 HSPA9 LRP12 MCMBP PRMT3 PRPS1 PSMD2 RNF19A RPL36AL SERPINB7 SYT11 TAF15 TFDP2 TJAP1

Column: 41598_2023_38681_MOESM1_ESM.pdf-498-ADRB2
Caption: statistically significant increase of Myc in normal compared to tumour tissue (Supplementary file, Fig. **S1**)  Supplementary Information
Genes (22): AGO4 CCIN CDC27 CDK11A DDX50 E2F5 EIF2S3 FUT5 GNPAT GTF3C3 HSP90AB1 IPO9 MED20 NEFM PIK3CA POLR3A RPL7L1 SCARB2 THRAP3 TIMM9 ZNF135 ZNF354C

Column: 41598_2023_38681_MOESM1_ESM.pdf-498-LOC728323
Caption: statistically significant increase of Myc in normal compared to tumour tissue (Supplementary file, Fig. **S1**)  Supplementary Information
Genes (21): ADAM17 CCNH CDC123 DENND10 DNAJC13 ENPP4 ERO1A GAD1 HCN4 HNRNPR KIR2DS4 RIPK2 RPS25 SOHLH2 SPATA7 TAC1 TCEAL9 TCF25 TIMM21 UBQLN3 ZNF318

Column: 41598_2023_38681_MOESM1_ESM.pdf-498-STIP1
Caption: statistically significant increase of Myc in normal compared to tumour tissue (Supplementary file, Fig. **S1**)  Supplementary Information
Genes (21): BTBD3 C11orf58 CHUK CUEDC2 GNAI3 GRN KCNA10 KIF6 KRT74 LRRTM2 MRPL33 ORC4 OTUD1 RALGAPA2 RFT1 RPE TPD52L1 TRUB1 TUBB8 TUBGCP5 ZNF442

Column: 41598_2023_38681_MOESM1_ESM.pdf-498-NAA38
Caption: statistically significant increase of Myc in normal compared to tumour tissue (Supplementary file, Fig. **S1**)  Supplementary Information
Genes (22): AFAP1 BLVRB CEMIP2 ECD EXOC5 FKBP3 HAUS6 KCNT2 KLHDC4 MAD2L1BP MT2A NIPA2 NRCAM PCGF6 PSMA3 RHEB RNASE1 SLC25A5 SRI TEX10 TUBA4B ZC3H15

Column: 41598_2023_38681_MOESM1_ESM.pdf-499-ERCC3
Caption: statistically significant increase of Myc in normal compared to tumour tissue (Supplementary file, Fig. **S1**)  Supplementary Information
Genes (26): FZD5 GDI2 GPN1 ICA1L IWS1 LANCL1 MACIR MAP4K4 MMUT MOAP1 NOLC1 NUAK2 OR2L3 PDE3B PNPT1 SERPINA7 SGTB SHTN1 SLF2 SPHKAP TLK2 TRABD2A TTC17 WDR35 WNT8B ZFAND1

Column: 41598_2023_38681_MOESM1_ESM.pdf-499-PDCD11
Caption: statistically significant increase of Myc in normal compared to tumour tissue (Supplementary file, Fig. **S1**)  Supplementary Information
Genes (25): ATP1B4 B3GAT1 CHUK DIPK1B GTF2H2C KCNS3 LONRF2 LRRC1 MTERF4 NAMPT NUP98 OR4F21 R3HDM1 RGS11 RPP38 SEC61A2 SLC22A15 SLC6A17 SOX3 SPIRE1 TCEA1 TTC21B UBR2 UTP14A WIF1

Column: 41598_2023_38681_MOESM1_ESM.pdf-499-C10orf137
Caption: statistically significant increase of Myc in normal compared to tumour tissue (Supplementary file, Fig. **S1**)  Supplementary Information
Genes (22): BEND7 BRS3 CASP5 DCAF16 EIF2S3 EIF3A FGF8 FMNL2 FOXP4 GART GCC2 GTF2H1 MEA1 MKX MOSMO PAICS PLS3 RNASE12 SMNDC1 TMEM59L UTP20 ZC3H12C

Column: 41598_2023_38681_MOESM1_ESM.pdf-499-SLC25A16
Caption: statistically significant increase of Myc in normal compared to tumour tissue (Supplementary file, Fig. **S1**)  Supplementary Information
Genes (23): ANKRD16 ASAP1 CACNA1H CALCOCO2 CDC27 CSGALNACT1 CUL7 DIRAS1 EEF1A1 GMPS HAT1 MMADHC NUCLEOLIN PCSK2 PPP2R2A PRKAG1 PTCHD4 RPS4Y1 SNAPC1 TIAL1 UBLCP1 VTI1A WT1

Column: 41598_2023_38681_MOESM1_ESM.pdf-499-SLC35F5
Caption: statistically significant increase of Myc in normal compared to tumour tissue (Supplementary file, Fig. **S1**)  Supplementary Information
Genes (24): AMMECR1L ANAPC1 ASNSD1 CCNB1IP1 DCAF12L2 DDX1 ERGIC2 GABRB3 GDF6 HEATR1 IPO7 MRPL30 NFE2L2 NMT2 OLA1 PLEKHA2 PPP2R5D PRICKLE4 SEPHS1 TTLL6 UCHL5 USP6NL VEPH1 ZNF207

Column: 41598_2023_38681_MOESM1_ESM.pdf-499-VLDLR
Caption: statistically significant increase of Myc in normal compared to tumour tissue (Supplementary file, Fig. **S1**)  Supplementary Information
Genes (24): ABI2 ABRAXAS2 ASIC1 COL4A3 DDX18 FAM216A FAM86B2 FETUB GOLGA7 ICAM5 LPA MRPS10 NOC3L PABPC3 PATL1 PPRC1 PRPF40A RCL1 SLC25A12 TARS1 TBC1D15 TDRD6 TRMT5 VEGFA

Column: 41598_2023_38681_MOESM1_ESM.pdf-499-YIPF3
Caption: statistically significant increase of Myc in normal compared to tumour tissue (Supplementary file, Fig. **S1**)  Supplementary Information
Genes (27): ABCE1 ACBD6 AP3M1 AP3M2 APOBEC2 ARL5A DDX3Y DIMT1 DLX1 DNAJC10 FNDC8 GPATCH2 GPR162 HCN2 HPS3 KLHL23 KPNB1 MAP3K15 ORC2 PPP1R3B SLC25A32 TAF3 TCHH THAP1 TMEM182 TRERF1 TRMT61B

Column: 41598_2023_38681_MOESM1_ESM.pdf-499-SLC25A27
Caption: statistically significant increase of Myc in normal compared to tumour tissue (Supplementary file, Fig. **S1**)  Supplementary Information
Genes (26): ACVR1 ATIC BPY2 CHRNA4 ENPP5 EPRS1 FAM168B FARSB FRMD4A GLO1 GLRX3 MAP4K3 MCM10 MIPOL1 NPC1 RNF141 RNF41 RRP36 TAF8 TM2D2 TMEM63B TRAM1 TRAM2 UBE3A VPS26A ZDBF2

Column: 41598_2023_38681_MOESM1_ESM.pdf-499-MINPP1
Caption: statistically significant increase of Myc in normal compared to tumour tissue (Supplementary file, Fig. **S1**)  Supplementary Information
Genes (26): ABCC10 BICRAL CCM2L CDK7 CHRM3 CKAP5 COL21A1 CPS1 DRC5 FGFR2 GAS2L3 KLHDC3 LTAP1 MARS2 METAP2 MTHFD2 PEX6 PROX2 RAN RSRC1 SLC35G1 TAS1R3 TGFBR1 TMEM151B UBA2 UNC13C

Column: 41598_2023_38681_MOESM1_ESM.pdf-499-WDR12
Caption: statistically significant increase of Myc in normal compared to tumour tissue (Supplementary file, Fig. **S1**)  Supplementary Information
Genes (23): ACTR3 C10orf88 CENPQ COL4A4 CWC22 FBH1 GCA GCFC2 HACD3 HKDC1 IRX2 NUDT5 NUP35 POLR1C PPAT PRPF18 RBM17 SLC7A13 SYT4 TIMM17A UBE2A USP47 XPOT

Column: 41598_2023_38681_MOESM1_ESM.pdf-499-AGFG1
Caption: statistically significant increase of Myc in normal compared to tumour tissue (Supplementary file, Fig. **S1**)  Supplementary Information
Genes (26): ABCB7 AZIN1 CALCRL CEBPZ CILK1 COL27A1 EEF2 EIF5A2 GDF15 HAUS6 HSPA14 IBTK INTS7 KCNN2 NOP58 PHYH PNO1 PYCR1 RGPD8 SLC39A10 ST6GALNAC3 TMEM14A TRUB1 TSNAX WDR43 ZFAND3

Column: 41598_2023_38681_MOESM1_ESM.pdf-500-SP3
Caption: statistically significant increase of Myc in normal compared to tumour tissue (Supplementary file, Fig. **S1**)  Supplementary Information
Genes (26): ACP1 C1D CASP7 CMTR1 DCAF17 DEGS1 FAM117B GPHN GPR161 GRPEL2 IFITM5 KRT32 KRTAP4-12 LRRC73 PCDHGB3 PPP2R5C PSG1 RRAGB RXYLT1 SDCBP SLC39A14 TOM1L1 TSG101 TUBGCP4 UGT1A7 ZRANB3

Column: 41598_2023_38681_MOESM1_ESM.pdf-500-DOCK1
Caption: statistically significant increase of Myc in normal compared to tumour tissue (Supplementary file, Fig. **S1**)  Supplementary Information
Genes (25): ADORA2B AMOTL2 APEX1 ATF2 C20orf204 CAPRIN1 CHML EIF2S1 EIF2S2 FAM204A FASTKD1 METAP1D MORF4L2 NEXMIF PPP1R3C RABGGTB RGPD3 SLC43A1 SMC3 TSEN15 TYW5 UBE2D1 USP28 UTP18 WFDC6

Column: 41598_2023_38681_MOESM1_ESM.pdf-500-KLK2
Caption: statistically significant increase of Myc in normal compared to tumour tissue (Supplementary file, Fig. **S1**)  Supplementary Information
Genes (26): ARG2 CAPSL CNOT11 CYP26A1 DHX36 DIAPH3 DNAJC25-GNG10 GAGE2B GTPBP4 ITPKA IVNS1ABP LHX6 NVL OARD1 OGT PDHX RAB3GAP1 RGPD4 RHBG SOX8 SPAG16 SPIN3 ST3GAL5 TRAM1L1 UXS1 ZNF716

Column: 41598_2023_38681_MOESM1_ESM.pdf-500-PCGEM1
Caption: statistically significant increase of Myc in normal compared to tumour tissue (Supplementary file, Fig. **S1**)  Supplementary Information
Genes (26): ALG13 CAMSAP2 CIAO1 EIF2AK4 ESM1 FLRT1 GDPD1 IFIT3 KRTAP5-2 LCE2D MIA3 MRPS18A NUDCD1 NUP133 PKNOX1 PPP2R5A RETREG2 SCN8A SLC25A25 SMARCAL1 SNTB1 TERF1 TMPRSS9 TRIML2 XK ZDHHC13

Column: 41598_2023_38681_MOESM1_ESM.pdf-500-EBF3
Caption: statistically significant increase of Myc in normal compared to tumour tissue (Supplementary file, Fig. **S1**)  Supplementary Information
Genes (24): ARID3C BZW1 CBS CES4A DYNC1I2 EIF1AY ELSPBP1 GCLC HCRTR2 HNRNPF MNAT1 MYO1E OTUD6B PIGC PLA2R1 PPP4R4 PRKRA PUS7 SENP2 SIRT1 TASOR2 TBC1D31 TRIM59 UTP25

Column: 41598_2023_38681_MOESM1_ESM.pdf-500-COL9A3
Caption: statistically significant increase of Myc in normal compared to tumour tissue (Supplementary file, Fig. **S1**)  Supplementary Information
Genes (24): AAMP BDNF C2orf69 ECD EIF3J KATNA1 KHSRP MCPH1 MOB4 MRPL3 NPY OR6C65 PGBD3 PIP5K1A PLCB4 PNMA1 POTED PRDX3 SIM2 SMC6 TADA1 TGFBRAP1 ZC3H11D ZSWIM2

Column: 41598_2023_38681_MOESM1_ESM.pdf-500-CYP1A1
Caption: statistically significant increase of Myc in normal compared to tumour tissue (Supplementary file, Fig. **S1**)  Supplementary Information
Genes (24): ANKAR ANKRD13B APIP BMS1 C5 CNOT7 EXT1 FAM78B HACD4 HYCC1 IL20RB ITM2A KCNQ5 KCTD15 KRTAP6-3 LDB1 ODR4 OR5B12 RPS4Y2 TCFL5 UNCX ZFY ZNG1B ZRANB1

Column: 41598_2023_38681_MOESM1_ESM.pdf-500-DARS2
Caption: statistically significant increase of Myc in normal compared to tumour tissue (Supplementary file, Fig. **S1**)  Supplementary Information
Genes (24): ANKRD36B ARL14EP CDIN1 CYP7A1 DCLRE1A HDLBP IARS1 IL12A KLRC1 MAK16 MANEAL NAP1L1 PIK3C2A PPIG RAB3GAP2 RPS3A RUFY2 SNX16 SSB STARD7 TBCC TFB2M TOPBP1 ZNF317

Column: 41598_2023_38681_MOESM1_ESM.pdf-500-SUMO1P3
Caption: statistically significant increase of Myc in normal compared to tumour tissue (Supplementary file, Fig. **S1**)  Supplementary Information
Genes (25): API5 ATP5F1C BCCIP CCNJ CLIP4 DAP3 EDDM3A EIF4B FRMPD4 GGNBP2 GNG10 IL7 KCNK13 KLK3 LSM14A MCM6 MLLT10 NLGN4Y PLPPR1 RAB27A TCP11L1 TFEB TWIST2 UPF2 YOD1

Column: 41598_2023_38681_MOESM1_ESM.pdf-500-WDSUB1
Caption: statistically significant increase of Myc in normal compared to tumour tissue (Supplementary file, Fig. **S1**)  Supplementary Information
Genes (26): ANKRD40 BRIP1 BYSL CCDC138 COPB1 CPSF6 DNAJC24 DUSP12 GORASP2 HOXD10 IL36B INSIG2 IPO9 IRX1 MPP3 P2RX6 RBM41 SDCCAG8 SRF TMSB4Y TRIM58 TSLIG2 UBXN4 UTF1 VPS37A XRCC5

Column: 41598_2023_38681_MOESM1_ESM.pdf-500-STAC
Caption: statistically significant increase of Myc in normal compared to tumour tissue (Supplementary file, Fig. **S1**)  Supplementary Information
Genes (26): AJUBA ARMCX5 BRMS1L BUB3 EPC2 FRRS1L GABRA5 GLS IARS2 LIN7A MELK OR5V1 PROX1 PUM3 RGS5 RNF8 RSL1D1 SEC23IP SIMC1 SMPX STAM SUMO1 TNFRSF21 URI1 VDAC2 ZEB1

Column: 41598_2023_38681_MOESM1_ESM.pdf-501-RRP15
Caption: statistically significant increase of Myc in normal compared to tumour tissue (Supplementary file, Fig. **S1**)  Supplementary Information
Genes (26): ADCY3 C10orf67 CNOT9 DDIAS ERCC6 FAM171A2 FOLR3 FOXA2 FRS3 GPR20 LMAN2L OPTN PABPC1 PEX19 PFKM PGAP1 PGC POLR3D PRKAR2B PRM1 RPAP1 SHOC2 SNAP47 SRP72 TMEM131 VSX1

Column: 41598_2023_38681_MOESM1_ESM.pdf-501-RYR2
Caption: statistically significant increase of Myc in normal compared to tumour tissue (Supplementary file, Fig. **S1**)  Supplementary Information
Genes (24): C1orf105 CAMLG CEP78 DCAF10 DNAAF5 DNAH14 DNM1L JAM3 LRRC4C MAP3K7 MATN2 MID2 MORC4 NMD3 NONO OR5AN1 PARPBP RFLNB SCRN3 SF3B1 SLC25A30 TMEM237 TRIM3 ZFP36L1

Column: 41598_2023_38681_MOESM1_ESM.pdf-501-TXLNG
Caption: statistically significant increase of Myc in normal compared to tumour tissue (Supplementary file, Fig. **S1**)  Supplementary Information
Genes (25): CCN1 CSTF2T DAGLA GPATCH4 GPX8 HECTD2 HPRT1 IL6 IRAK1BP1 MAP3K20 MRPS9 OR51E2 PCDHAC2 PLEKHM3 PRTG R3HDML RAD50 RNF139 RPS6KC1 SNRNP27 SPZ1 TCEAL1 TOR1A TRAK2 VGLL2

Column: 41598_2023_38681_MOESM1_ESM.pdf-501-TBC1D22B
Caption: statistically significant increase of Myc in normal compared to tumour tissue (Supplementary file, Fig. **S1**)  Supplementary Information
Genes (26): ANKRD27 BRD4 CCDC33 CDX4 EIF3C FLVCR1 FOXD1 GSX2 HOXD8 IMP4 INTS6L ISM2 JPH1 MAGEB18 MSH6 NLRP4 PANK1 PIGW PLD6 POGLUT2 SSMEM1 TMEM95 TRIM37 WDR33 XRCC2 ZNF792

Column: 41598_2023_38681_MOESM1_ESM.pdf-501-SUPV3L1
Caption: statistically significant increase of Myc in normal compared to tumour tissue (Supplementary file, Fig. **S1**)  Supplementary Information
Genes (23): ADAMTS15 ADAMTS8 BPI CKM DIAPH2 FERRY3 FNTA KRT85 KRTAP10-1 MYLK MYO19 NIPA1 PARP2 POLR3C PRAG1 RANBP2 RBM7 RCAN2 RGPD6 SEMA6D USP17L2 YY1 ZNF143

Column: 41598_2023_38681_MOESM1_ESM.pdf-501-PHF16
Caption: statistically significant increase of Myc in normal compared to tumour tissue (Supplementary file, Fig. **S1**)  Supplementary Information
Genes (24): CCDC121 CCT4 COLGALT1 DCAF6 DCUN1D5 DDX42 ETF1 FBXO9 KLRC3 LRFN2 MC3R OPA1 PAIP1 PALB2 PGAM5 PIM1 RRM1 SIGMAR1 TAF1A TLK1 TTC27 TXNDC9 UAP1 USP13

Column: 41598_2023_38681_MOESM1_ESM.pdf-501-UBE2V2
Caption: statistically significant increase of Myc in normal compared to tumour tissue (Supplementary file, Fig. **S1**)  Supplementary Information
Genes (23): CBX4 CHURC1 CSGALNACT2 DNA2 EEF1AKMT3 EIF2A LRAT LRCH2 NAT10 NPM1 NPM3 OR2W3 OR4C11 REPS1 RGS9BP SENP1 SLC25A53 SLC4A5 STIM1 TMEM217 TMEM74 TOR1AIP1 YEATS4

Column: 41598_2023_38681_MOESM1_ESM.pdf-501-AGBL1
Caption: statistically significant increase of Myc in normal compared to tumour tissue (Supplementary file, Fig. **S1**)  Supplementary Information
Genes (23): ATP6V1C1 BLOC1S2 CCT2 CNNM4 DNAJC27 EIF4G2 EXOC6 FKTN GABRR2 GINM1 GUCA1B INPP4A KCTD18 MCM3 OR52M1 PRMT5 SCML2 SHOX2 STAT1 TGS1 TRIP13 USP16 ZNF280C

Column: 41598_2023_38681_MOESM1_ESM.pdf-501-GIGYF2
Caption: statistically significant increase of Myc in normal compared to tumour tissue (Supplementary file, Fig. **S1**)  Supplementary Information
Genes (24): ACTR6 ARID3A ARMC1 BRSK2 DDX52 ELP1 FAM184A FXR1 GPR27 KCNK12 KRT35 LEUTX LIN52 MCMDC2 NFYB OR5H2 PCM1 PMAIP1 PSG11 RNF150 SELENOV TAS2R3 TEX19 TMEM161B

Column: 41598_2023_38681_MOESM1_ESM.pdf-501-NBPF14
Caption: statistically significant increase of Myc in normal compared to tumour tissue (Supplementary file, Fig. **S1**)  Supplementary Information
Genes (26): ACCSL APOC3 CDC73 CHAC2 DCTN6 EEF1AKMT2 GRIN2A HLCS LYSMD1 MICU3 OAT OR7G3 OSGEPL1 PFKFB3 PLK2 PPM1D RB1CC1 RTL9 SLC33A1 STK26 TENM2 TIMM9 TRAF5 UBAP2L WWP1 ZNF479
